Paper: PMC7016713
Source: Rummagene, which extracts columns of genes from supplementary tables. Genes are given as human symbols even where the study used another organism, and not in the table's order.

Column: cells-09-00233.nxml--HGNC_ID; cells-09-00233.nxml--Gene_Symbol
Caption: to familial forms of PD to discuss the role of interorganellar crosstalk involving mitochondria (**Table 1**)  Parkinson’s disease (PD)-linked genes related to mitochondria interorganellar contactsSNCAPRKNPINK1PARK7LRRK2VPS35ATP13A2
Genes (7): VPS35, SNCA, ATP13A2, PARK7, PINK1, LRRK2, PRKN
